Paper: PMC3102742 (part 1 of 2)
Source: Rummagene, which extracts columns of genes from supplementary tables. Genes are given as human symbols even where the study used another organism, and not in the table's order.

Column: pone.0020584.s008.xls-Primary_HNSCC_vs_HNSCC_Cell_Lin-Gene_ID
Caption: comparison made by Houshadaran and colleagues with ovarian cancers and ovarian cancer cell lines (**Table S8**)  Genes with differential methylation between Primary Tumors and Cancer Cell lines in this study and in Houshdaran et. al., 2010. Gene ID's are provided.(XLS)  Click here for additional data file
Genes (107): AGTR1 ALPL ASCL2 BATF3 BCAP31 BCL2 BDNF BMP3 BMP4 BRCA1 CALCA CCKBR CCND1 CCND2 CDC25B CDH13 CDKN2A CEBPA CHFR CHGA COL1A1 CRIP1 DAB2IP DACH2 DCC DES DIRAS3 DLK1 EDN1 EPHA8 EPO EYA4 F2R FABP3 FANCE FANCG FGF3 GNAS GNG7 GNMT GRB10 GUCY2D HCK HDAC11 HSPA2 ICAM1 IFNGR2 IGF2 IGFBP5 INSR ITPR2 KCNK4 KCNQ1 KIT LMTK1 MAPK12 MGMT MMP2 MMP9 NDN NGF NOTCH3 NTRK3 NTSR1 NUCLEOLIN ONECUT2 PDGFRA PDGFRB PEG3 PGF PGM5 PLAGL1 POMC PSCA PTCH2 PTEN PTPRO PYCARD RAB11FIP4 RARB RASA1 RASSF1 RBP1 RET RIPK3 ROR2 RUNX3 SEMA3B SFRP1 SHH SMU1 SMURF2 SNRPN SNURF SRPK3 STAT5A TNF TNFRSF10C TNFRSF1B TNFRSF8 TP73 VAV1 WNT2 WT1 ZMYND10 ZNF264 ZP3

Column: pone.0020584.s002.xls-Normal_Mucosa_vs_Normal_Keratin-Unnamed_1
Caption: from a list of genes with significant differential methylation between tumor-xenografts and cell lines (**Table S2**)  Normal Tissue vs Minimally Transformed Cell Lines. Illumina probe ID and Gene name are listed.(XLS)  Click here for additional data file
Genes (636): ABCA1 ABCC4 ABRAXAS2 ABTB2 ACE ACER1 ACHE ADAM22 ADAM23 ADAMTSL1 ADCY4 ADCY9 ADGRA2 ADGRB2 ADIPOR2 ADRA2C AGPAT2 AHNAK AKAP10 ANKRD13A ANLN AOPEP AP3S1 APOBEC3G APOH ARFGAP3 ARMCX2 ASCL2 ASIC4 ASNS ASS1 ASTE1 ATG9A ATP10A ATP2B2 ATP4B ATP7B ATPAF1 AUNIP AZIN1 B3GALT5 B4GALNT2 B4GALT3 BAGE BATF3 BCAS4 BCL2 BCL3 BHLHE22 BIN1 BOC BOLL BPIFA2 BPNT2 BRF1 BTBD1 BTG1 C10orf88 C19orf53 C1QTNF5 C1orf116 C1orf122 C3orf62 C6orf136 CACNA1G CAPN7 CARF CBS CBX8 CCDC78 CCK CCKAR CCNA1 CCND2 CCP110 CCT4 CD59 CD74 CD8B CD9 CDC20 CDC34 CDKN1C CDKN2A CDKN2B CENPU CERCAM CFAP44 CHCHD4 CHD4 CHD5 CHGA CHST1 CHST10 CKAP4 CKAP5 CLDN11 CLDN6 CLEC4D CLIC5 CLK1 CLMP CMTM3 CNIH2 CNN1 CNN2 COL12A1 COL19A1 COL6A2 COMP COPS9 CORIN CORO7 COX6A1 CR1 CRCP CRH CRIP2 CRYBA4 CSNK1A1 CST6 CTBP1 CTHRC1 CTSD CUL3 CXCL2 CXCL5 CYB5R2 CYBA CYP1A1 CYTH1 CZIB DAB2IP DAW1 DBNDD2 DCTD DDX39A DEFA1 DEFB119 DEGS2 DEK DEPDC1 DERL2 DEXI DGAT1 DGCR2 DGCR6L DGKH DGKZ DHPS DISP2 DKK1 DMAP1 DNAJB2 DNAJC28 DRD4 DSN1 DYNC2I2 E2F5 EEF2 EFHD2 EIF3J EIF4E ELAPOR1 EMILIN2 EPDR1 EPHA2 ERAP1 ESR2 ETNK2 F11R FA2H FABP3 FABP5 FADS2 FAHD1 FAM13A FAM171B FAM3B FAM53C FAM78A FAM9A FARP1 FBXL5 FBXO39 FECH FEN1 FGF8 FGFR3 FGFR4 FIBCD1 FOXA3 FOXD2 FOXF1 FOXL1 FRZB FUCA2 FXYD7 G0S2 GAS7 GATA4 GATAD1 GDF3 GDF7 GFI1B GGH GIPC2 GLI2 GLP2R GLRX3 GNAS GNB2 GNG13 GNG4 GORASP2 GPM6B GPR135 GPR153 GPR27 GPR3 GPR68 GPS1 GPX7 GREM1 GRIA1 GRIA4 GRK3 GSTM5 GTF2F1 GTF2IRD2 H2AC1 H4C6 HAGH HCN2 HCRT HDAC2 HDAC4 HECA HECTD2 HELB HES6 HEY2 HEYL HHIPL1 HIF3A HIGD2A HLTF HMGB2 HMOX1 HNRNPU HRH3 HSD17B12 HSF4 HSPA1B HSPA2 HTR6 HUS1 HYAL2 IDH3A IDUA IFI35 IGFBP2 IGSF8 IKBKB IL15RA IL17RC INPP1 INSM2 INTS5 IQGAP2 IREB2 ITCH ITGA6 ITGB3 ITGB6 IZUMO1 JAM2 JOSD1 KCNC3 KCNC4 KCNE3 KCNF1 KCNJ11 KCNJ5 KCNK13 KCNK3 KCNK4 KCNMB4 KCNN2 KCNQ1 KCNQ3 KCNQ4 KCNS2 KCTD7 KDSR KIF17 KISS1R KL KLF12 KNL1 KRAS KRT72 KRTAP13-4 LAMA4 LAMA5 LAMB3 LETM1 LGI3 LHFPL2 LHPP LHX2 LHX3 LIMD1 LOX LPIN1 LRRC47 LTBP2 LY6K LYPD5 MACROD1 MAFG MAGEA2 MAGEL2 MAGI2 MAL MALSU1 MAP1LC3B MAP3K10 MAP6D1 MAPK12 MAPK4 MARCHF10 MC1R MCAT MCM10 MELTF MEST METRN MGAT5B MIEF2 MMP25 MOGS MON1B MOSMO MOXD1 MRFAP1L1 MSH6 MSRB3 MSX1 MT1A MT1G MT1H MTA1 MTHFD2 MTHFR MYB MYBL2 MYF5 MYO3A MYO5A NAB1 NDUFA12 NEO1 NES NETO2 NEUROD2 NEUROG2 NFATC1 NFXL1 NGF NIPSNAP2 NKD1 NKD2 NLRP11 NLRP8 NNAT NOS3 NPAS1 NPAS3 NPB NPDC1 NPTX2 NR1H4 NR4A2 NRP2 NSG2 NT5DC1 NUDC OAS2 OLFM2 OLFML2B ONECUT2 ORAI2 OVCA2 PAF1 PAK2 PALM2AKAP2 PASK PAX3 PCDHGA12 PCDHGC3 PCDHGC4 PCGF5 PCYT1A PDCD4 PDE3B PDGFA PDIK1L PDP2 PDPK1 PELI2 PGAM2 PHF2 PHOSPHO1 PICK1 PIEZO2 PIN1 PKDREJ PLAAT3 PLAGL1 PLCD1 PLEKHG6 PLLP PNPLA7 POLR2A POU2F2 POU2F3 POU3F1 PPM1M PPP1R3D PPP4R4 PRCC PRDM1 PRDM16 PRKAG2 PRKAR2A PRKCB PRKCQ PROCA1 PRPH PRRT1 PRRT2 PSD3 PTGER3 PTPRJ PUM1 PUSL1 PYGO1 PYGO2 QRSL1 RAB20 RAB31 RAB42 RAP1B RASSF1 RASSF5 RB1 RBM14 RCOR1 RDM1 RECQL4 REEP4 RGS19 RGS9BP RHCG RHOD RHOG RING1 RIOK1 RIPK3 RND2 RNF144A RNH1 RPL22 RPL7A RPRD1B RSPH9 SAFB SAMD14 SAP30 SCAP SCARF2 SCO2 SCUBE3 SEC14L3 SELENOW SEMA3B SEMA6B SESN2 SFN SFRP2 SFRP4 SFXN1 SGK3 SH3BGR SH3GLB1 SIX5 SLC12A7 SLC12A9 SLC13A5 SLC15A3 SLC22A16 SLC24A2 SLC24A3 SLC25A29 SLC26A4 SLC2A14 SLC2A7 SLC30A4 SLC35B1 SLC39A8 SLC43A1 SLC46A2 SLC49A3 SLC4A11 SLC4A8 SLC67A1 SLC6A1 SMPD1 SNAPC3 SNX18 SOCS2 SOCS3 SORBS3 SOSTDC1 SOWAHA SOX1 SOX8 SP3 SPAG17 SPAG9 SPAST SPSB1 SQSTM1 SRF SST SSTR2 ST8SIA1 STAT3 STT3B STUB1 SYDE1 SYNGR1 TBC1D16 TBX1 TBX21 TBXT TCF7 TCP11 TEDC1 TEKT2 TFAP2B TIAM1 TIGD6 TIGIT TLE2 TLL2 TM2D3 TM4SF1 TM4SF19 TM6SF1 TMED2 TMEM255B TMEM40 TMEM59 TMEM59L TNFRSF10C TNFRSF13C TNFRSF17 TNFRSF4 TNFSF4 TNS2 TOP1MT TP53INP2 TP73 TPPP TPSG1 TRAF2 TRIB3 TRIM29 TRIM35 TRIM52 TRIM58 TRIM9 TRMT2A TSC22D3 TSPAN13 TSPAN14 TUBB4B TWF1 UAP1 UBA2 UBE2E2 UBE2J1 UBE2M UBXN10 UCHL5 UCK2 UCP1 UIMC1 UPF3A USE1 UTF1 VAC14 VAMP5 VAPA VAX2 VCL VIPR2 VPS35 WDFY2 WDR36 WFIKKN1 WIPF1 WNK4 WT1 ZBED3 ZC3H7B ZDHHC8 ZFP37 ZFP42 ZIM2 ZNF154 ZNF19 ZNF219 ZNF32 ZNF367 ZNF497 ZNF526 ZNF574 ZNF585A ZNF7 ZNF710 ZNF76 ZNF84 ZYX

Column: pone.0020584.s004.xls-Primary_HNSCC_vs_HNSCC_Cell_Lin-Unnamed_1
Caption: methylation between tumors and primary tumor xenografts. (Table 2 and Tables S1, S2, S3, **S4**)  Primary Tumors vs Cancer Cell Lines. Illumina probe ID and Gene name are listed.(XLS)  Click here for additional data file
Genes (1777): A1BG AACS AARSD1 ABCA3 ABCC5 ABO ABTB1 ABTB2 ACADS ACAP3 ACAT2 ACE ACOT12 ACOT4 ACP1 ACP6 ACRBP ACSL6 ACTA1 ACTC1 ACTN2 ADA ADAM11 ADAM17 ADAM33 ADAMTS14 ADAMTS8 ADAMTSL1 ADAMTSL2 ADAP2 ADCY1 ADCY2 ADCY4 ADCY5 ADCY9 ADCYAP1R1 ADGRA2 ADGRG3 ADNP ADORA2B ADPRH ADRA1A ADRA1D ADRA2A ADRA2B ADRA2C ADRB1 ADRB3 ADSS1 AEBP1 AFF2 AGPAT2 AGTR1 AIDA AIP AK5 AKAP10 AKR7L ALAS1 ALDH1L1 ALDH5A1 ALKAL1 ALKBH8 ALOX15 ALOX5 ALPL ALX4 AMBP AMN AMT ANAPC16 ANGPT1 ANK2 ANKLE1 ANKMY1 ANKRD33 ANP32E ANTKMT ANXA6 AOX1 AP2A2 AP3B1 APC2 APH1B APLP1 APOB APOBEC3G APOH APTX AQP5 AR ARFGAP3 ARHGAP19 ARHGDIG ARHGEF1 ARHGEF25 ARHGEF7 ARL10 ARL13B ARL5A ARL6IP1 ARL8A ARMC7 ARMC8 ARMCX1 ARMCX2 ARMCX4 ARNT2 ART5 ARX ASB13 ASCL2 ASIC4 ASPHD2 ASRGL1 ASS1 ASTN2 ATF4 ATF7IP ATG10 ATG13 ATOX1 ATP12A ATP4B ATP5MC2 ATP6V0C ATP6V1C2 ATP8A2 ATPAF1 ATXN2 ATXN3 AUP1 B3GALT6 B3GAT1 B3GNT4 B4GALNT2 B4GALNT3 B4GALNT4 B4GALT3 B4GALT6 BAALC BACE2 BAIAP3 BARHL1 BATF3 BBLN BBS4 BCAN BCAP31 BCAR1 BCL2 BDH2 BDNF BEND5 BEX1 BHLHE22 BICDL1 BICRA BIK BKGD BLMH BLOC1S1 BLVRA BMP3 BMP4 BMP7 BMP8A BNC2 BOC BRCA1 BRF1 BRSK2 BTBD2 BTBD6 BTG4 BTRC BUB1 C16orf54 C1QTNF5 C1orf115 C1orf198 C1orf21 C1orf87 C3orf62 C5orf15 CA13 CA3 CA4 CA5B CA7 CA9 CABP7 CACNA1A CACNA1C CACNA1D CACNA1G CACNA1S CACNB2 CALCA CALCR CALHM2 CAMK1D CAMK2B CAMKK2 CAMLG CAMSAP1 CAMTA2 CAPN15 CAPS CARD11 CASP9 CATSPER3 CATSPERE CBARP CBFA2T2 CBFB CBS CBX2 CBX4 CBX7 CCDC106 CCDC181 CCDC183 CCDC3 CCDC60 CCDC62 CCDC69 CCDC78 CCK CCKBR CCND1 CCND2 CCNJ CD14 CD200 CD24 CD248 CD44 CD70 CD74 CD81 CD8A CD8B CD9 CDC25B CDC42BPA CDC42EP5 CDCA2 CDH13 CDH5 CDH6 CDH9 CDIPT CDK14 CDKN1C CDKN2A CDX1 CDX2 CEBPA CEBPG CELF6 CELSR2 CELSR3 CEND1 CEP85L CERS2 CFAP418 CFAP44 CFAP45 CFAP53 CFAP91 CFD CFLAR CGA CGB2 CGN CHAD CHCHD6 CHD5 CHFR CHGA CHGB CHMP1A CHPT1 CHRD CHRDL1 CHRDL2 CHRM2 CHRNA4 CHRNB1 CHRNB2 CHST1 CHST10 CHST13 CHST14 CHST8 CHSY1 CIART CIC CIDEB CIMAP1D CIMAP3 CIMIP1 CISH CKB CKMT2 CLDN11 CLDN18 CLDN3 CLDN6 CLDN9 CLDND1 CLEC11A CLEC14A CLEC9A CLIP4 CLMP CLN8 CLSTN1 CLTA CLXN CMC2 CMKLR1 CMSS1 CMTM3 CMTM8 CMTR1 CNFN CNIH2 CNIH3 CNN1 CNNM4 CNOT8 CNRIP1 CNTFR CNTN2 COL11A2 COL12A1 COL19A1 COL1A1 COL23A1 COL9A2 COL9A3 COLEC12 COMP COQ3 CORO6 CORO7 CPA5 CPB1 CPNE5 CPNE6 CPNE7 CPT1A CPT1C CPXM1 CPXM2 CR1 CRABP1 CRABP2 CRCP CRH CRHR2 CRIP1 CRIP3 CRMP1 CRX CRYBA2 CRYGN CSDE1 CSGALNACT1 CSMD1 CSMD2 CST6 CST7 CSTF3 CTDP1 CTNNBL1 CTNND2 CTSF CTSK CTSZ CTXN1 CX3CL1 CXCL12 CXCL16 CYB5B CYB5R2 CYB5R3 CYC1 CYGB CYP21A2 CYP24A1 CYP2E1 CYP7B1 CYTL1 CYYR1 DAB1 DAB2IP DACH2 DAND5 DAP DAPK1 DAPK2 DARS2 DAW1 DCAF4L2 DCC DCDC2 DCHS1 DCUN1D3 DDB1 DDT DDX41 DDX6 DEFB1 DEGS2 DERL1 DES DFFA DGAT1 DGCR6 DGKI DGKZ DHH DHRS4L2 DHX40 DIO2 DIPK1B DIRAS1 DIRAS3 DISP2 DKK1 DLEC1 DLG3 DLK1 DLL3 DLX2 DLX5 DMRT1 DNAAF1 DNAAF4 DNAI4 DNAJA4 DNAJB1 DNAJB6 DNAJC11 DNAJC6 DNM3 DNTTIP1 DOC2A DOCK3 DOK1 DOLK DPCD DPF1 DPM1 DPM2 DPP8 DPYSL5 DRAXIN DRD1 DSN1 DTNB DTX1 DUS2 DUSP15 DUSP2 DUSP23 DUSP8 DYDC1 DYNLT5 DYRK1B DZIP1 EAF2 EBPL ECHDC3 EDC3 EDEM2 EDN1 EDN3 EEF1A2 EEF2K EFCAB11 EFEMP1 EFEMP2 EFNB3 EGFL6 EGR2 EIF1B EIF4EBP3 ELANE ELAPOR1 ELAVL3 ELMO2 ELN ELOB ELOVL2 EMILIN1 EMILIN2 EMILIN3 EMX1 EMX2 EN1 ENDOG ENKD1 ENTR1 EPB41L2 EPHA8 EPHX3 EPO EPOR ERAP1 ERBIN ERG ERGIC3 ESPN ESR1 ESR2 ESX1 ETNK2 ETV3 ETV7 EVX1 EXOSC1 EYA2 EYA4 EZH1 F2R F2RL3 F5 FAAH FABP3 FADS1 FADS2 FAHD1 FAHD2A FAM107A FAM120AOS FAM120B FAM163A FAM20A FAM217B FAM219A FAM3B FAM76A FAM78A FAM89A FAN1 FANCD2 FANCE FANCG FARP1 FBLIM1 FBLN2 FBN3 FBP1 FBXL22 FBXO2 FBXO25 FBXO28 FBXO32 FBXO39 FCER1G FERD3L FEV FEZF2 FFAR2 FGF11 FGF17 FGF19 FGF20 FGF22 FGF3 FGF8 FGFR3 FHIT FIBCD1 FKBP1B FKBP7 FLNC FLT1 FLT3 FLT4 FLVCR2 FMC1 FMNL1 FMOD FN3K FNDC4 FOXA3 FOXD1 FOXD4L4 FOXE1 FOXE3 FOXF1 FOXF2 FOXS1 FRAT1 FRAT2 FRMD5 FRZB FSCN1 FSD1L FUCA1 FUOM FXYD4 FXYD7 FZD10 FZD3 FZD9 G0S2 G3BP1 GABBR2 GABRA2 GABRB2 GABRE GAD2 GAL3ST3 GALNT13 GALNT14 GALR1 GAMT GAS2L2 GAS7 GATA1 GATA2 GATA4 GATA5 GCFC2 GCM2 GDF3 GDF5 GDF7 GDI1 GDNF GDPD5 GFI1B GFRA1 GGT5 GGT7 GINS2 GIP GIPC2 GJB6 GJC1 GLDC GLI4 GLIPR2 GLIS1 GLIS2 GLMP GLP1R GLP2R GLRX3 GMEB1 GMFG GMPS GNA11 GNA12 GNAI2 GNAI3 GNAS GNG13 GNG4 GNG7 GNG8 GNGT2 GNMT GOLM1 GON4L GORASP1 GPAT3 GPAT4 GPC2 GPC6 GPR101 GPR143 GPR148 GPR153 GPR160 GPR162 GPR173 GPR25 GPR27 GPR6 GPR68 GPRASP2 GPX7 GRAP GRB10 GREM1 GRIA1 GRIA3 GRIA4 GRID2 GRIN1 GRIN2A GRIN2C GRIN3A GRK4 GRK5 GRM1 GSC GSC2 GSPT2 GSTM2 GSTM3 GSTM5 GTF3A GUCY2D GYG2 GYPC H4C6 HAAO HACL1 HAMP HAND1 HAND2 HAPSTR1 HARS2 HBA1 HBA2 HBZ HCK HCN1 HCRT HCRTR1 HCRTR2 HDAC10 HDAC11 HDAC3 HELQ HES6 HEYL HHIPL1 HIF3A HIKESHI HLF HMG20A HNF1B HOXB3 HOXB8 HOXC11 HOXC12 HOXD4 HPCA HPDL HRH1 HRH3 HS3ST2 HSF4 HSPA2 HSPA6 HSPB3 HSPB6 HTR5A HTR6 HTRA4 HUNK HYAL1 HYAL2 HYPK ICAM1 ID4 IDUA IFI35 IFNGR2 IGDCC3 IGF2 IGFBP3 IGFBP5 IGSF21 IL12RB2 IL15RA IL17RC IL6ST IL9 ILF2 IMP4 INA INPP5B INPP5F INSL3 INSR INSRR INTS15 IPO4 IQGAP2 IRF4 ISG20 ISL1 ISM2 ITFG2 ITGA4 ITGA9 ITPKB ITPR2 ITSN1 IZUMO1 IZUMO2 JOSD2 JPT2 KANK4 KCNA6 KCNA7 KCNAB1 KCNC3 KCNC4 KCNE3 KCNG1 KCNG3 KCNH2 KCNIP1 KCNIP2 KCNIP3 KCNJ11 KCNJ5 KCNJ6 KCNK10 KCNK13 KCNK15 KCNK17 KCNK3 KCNK4 KCNK5 KCNK6 KCNK9 KCNN2 KCNN3 KCNQ1 KCNQ2 KCNQ3 KCNQ4 KCNS2 KCNV1 KCTD8 KDM4A KHDRBS3 KHNYN KIAA0930 KIAA1191 KIF17 KIF1A KIF3C KIF5A KIRREL2 KISS1R KIT KL KLF15 KLF3 KLF8 KLHDC1 KLHDC8B KLK10 KLK7 KPNA6 KREMEN1 KRT19 KRT34 L3MBTL4 LAMA1 LAMA2 LAMA4 LAMA5 LBX1 LCAT LDHAL6A LEP LEPR LGALS3 LGI3 LGR5 LGR6 LHFPL2 LHPP LHX2 LHX3 LHX5 LIG4 LIMK1 LIMK2 LIN28A LIN7B LMAN1L LMO3 LMTK1 LMX1B LOXL1 LPA LPCAT1 LPL LRR1 LRRC17 LRRC3B LRRC42 LRRC56 LRRC57 LRRTM1 LTBP2 LTF LY6H LYL1 LYPD5 LYZL2 MACF1 MACROH2A1 MAD2L2 MAFB MAGED1 MAGI2 MAGOH MAL MAN1C1 MAN2C1 MAP1LC3A MAP2K7 MAP4K1 MAP4K2 MAP6D1 MAP7 MAPK12 MAPK15 MAPK6 MAPK8IP1 MAPK8IP2 MAPK8IP3 MAPRE3 MARCHF10 MARK3 MAST1 MATK MBD4 MBNL1 MBP MC1R MCF2L MCHR1 MCM10 MDFI MED13L MED16 MED17 MEGF10 MEPCE MESP1 METRN METTL25 METTL27 METTL9 MFN1 MGMT MICOS13 MICU1 MICU3 MIIP MIXL1 MLC1 MLNR MLST8 MMP17 MMP2 MMP9 MND1 MNX1 MOCS3 MORN1 MORN2 MOSMO MOSPD3 MOXD1 MPG MPHOSPH8 MPP1 MPP2 MPST MRPL12 MRPL46 MRPL49 MRPS18C MS4A10 MSH5 MSH6 MSI1 MSLN MSTO1 MSX1 MT1F MT1G MT1H MT3 MTARC1 MTARC2 MTNR1A MTR MYBBP1A MYBL2 MYBPC2 MYH11 MYL9 MYO3A MYO5A MYOD1 MYRIP NAALAD2 NACA2 NACC2 NADSYN1 NAV1 NCOA3 NCOA5 NCOA6 NCR1 NCS1 NDN NDUFB10 NDUFB2 NDUFS3 NDUFS7 NDUFS8 NECAB2 NEIL1 NELL1 NELL2 NENF NES NETO1 NEURL2 NEUROD1 NEUROD2 NEUROD4 NEUROG1 NEUROG3 NFATC2 NFATC2IP NGF NHLRC1 NIBAN3 NID2 NKX2-5 NLGN3 NLRP12 NLRP6 NMB NME4 NME9 NMUR1 NNAT NOC4L NOL4L NOS1 NOTCH3 NOX4 NPAS1 NPB NPC2 NPDC1 NPFFR2 NPPB NPPC NPR2 NPR3 NPTX1 NR0B1 NR1D2 NR2E1 NR2E3 NR2F6 NR6A1 NRN1 NRP2 NSF NSG1 NSUN3 NSUN5 NT5C2 NTAQ1 NTN3 NTNG2 NTRK3 NTSR1 NUAK1 NUCLEOLIN NUP188 NUP54 NUS1 NXN OAS2 OCA2 OLFM2 OLIG3 ONECUT1 ONECUT2 OPN1LW OPRD1 OPRK1 ORAI2 OSBPL5 OSM OSR1 OSTM1 OSTN OTOF OTOP1 OTOP3 OVOL1 OXCT2 OXSR1 P2RX6 P2RY11 P2RY6 P4HA2 PABPC3 PACSIN1 PAFAH1B1 PAH PAK1 PAK2 PAK4 PALM2AKAP2 PAOX PAPOLG PAQR6 PAQR9 PARD6A PARP12 PATZ1 PAX3 PAX7 PBK PCDH11X PCDH11Y PCDH8 PCDHAC1 PCGF5 PCSK1 PCSK1N PCYOX1 PCYT1B PDCD1 PDCD6 PDE4B PDE9A PDGFRA PDGFRB PDIA2 PDIA3 PDK4 PDS5A PDXK PDZRN3 PEAK3 PEG10 PEG3 PEPD PEX11G PEX5 PEX7 PF4 PF4V1 PGAM2 PGAP4 PGF PGM5 PGPEP1 PHACTR3 PHF21B PHOX2A PIP4K2A PIR PITX3 PIWIL1 PIWIL2 PKDREJ PKN1 PKN3 PLA2G4C PLA2R1 PLAGL1 PLCD1 PLD5 PLEKHF1 PLEKHG6 PLEKHO1 PLIN2 PLLP PLOD2 PLPP2 PLPPR4 PLXDC1 PNCK PNMA2 PNMA6A PODXL2 POLD1 POLD4 POLR2D POLR2K POLR3A POLR3C POMC POMT1 POU2F2 POU2F3 POU3F1 POU3F4 POU4F1 POU4F3 PPIE PPM1E PPM1M PPME1 PPP1R10 PPP1R13B PPP1R14C PPP1R16A PPP1R16B PPP1R1A PPP1R36 PPP1R3C PPP2R5E PPP4R4 PPRC1 PRDM12 PRELID1 PREX2 PRG2 PRIMA1 PRKCB PRKG1 PRMT8 PRND PROCA1 PROK2 PRPF39 PRPH PRR3 PRRT1 PRRT2 PRRX1 PRRX2 PRSS12 PRSS35 PRTFDC1 PRUNE2 PSCA PSD PSD3 PSMD5 PSPN PSTPIP2 PTCH2 PTEN PTER PTGER2 PTGER3 PTGIS PTH2R PTMA PTMS PTP4A2 PTPN12 PTPN18 PTPRA PTPRJ PTPRN PTPRO PTPRR PTPRT PTTG1 PUM2 PWWP2B PXMP4 PXN PYCARD PYGO1 QRFPR RAB11FIP4 RAB31 RAB33A RAB39B RAB42 RABGEF1 RABL2B RAC3 RAD18 RAD23A RAET1L RALGDS RALY RAMAC RAMP2 RAMP3 RARB RASA1 RASA2 RASGRF2 RASGRP1 RASGRP2 RASIP1 RASL10A RASL10B RASL12 RASSF1 RASSF5 RB1 RBFA RBM4B RBP1 RBP4 RBP5 RCOR2 RECQL4 RELB RELN RET REXO4 RFC1 RFFL RFX6 RGL4 RGS11 RGS7 RHBDL1 RHOF RHOQ RIC3 RIMS4 RIPK3 RIPOR1 RIPPLY3 RMDN3 RND1 RND2 RNF114 RNF6 RNPEPL1 ROR2 RORA RPL31 RPL4 RPRD1B RPS14 RPS5 RPS6KA2 RPTOR RPUSD1 RRP1B RRP7A RSF1 RSPH14 RSPH3 RSPO1 RTBDN RTL8C RTN1 RTN4RL2 RUNDC3A RUNX3 RXRG RYR1 SAE1 SALL3 SAMD11 SAMD14 SAMD8 SARM1 SBF1 SCARA3 SCARA5 SCARF2 SCG3 SCGN SCN3B SCN5A SCNN1B SCP2 SCRT2 SCTR SCUBE1 SCUBE3 SEC62 SEMA3B SEMA5A SEMA6C SENP5 SERHL2 SERPINA12 SERPINB9 SERPINE2 SEZ6L SFRP1 SFRP2 SFRP4 SFRP5 SH2D3C SH3GL2 SH3GLB1 SH3TC1 SHANK2 SHD SHH SHISA4 SHKBP1 SIDT1 SIRPA SIRT4 SKAP1 SLC10A4 SLC10A6 SLC13A5 SLC15A1 SLC15A3 SLC15A4 SLC16A11 SLC16A12 SLC16A6 SLC18A2 SLC1A1 SLC1A5 SLC22A12 SLC22A16 SLC22A3 SLC24A3 SLC25A1 SLC25A34 SLC25A39 SLC26A4 SLC27A2 SLC27A4 SLC28A1 SLC29A1 SLC2A11 SLC2A14 SLC2A4RG SLC30A2 SLC31A2 SLC34A2 SLC35G2 SLC35H1 SLC38A3 SLC39A12 SLC3A1 SLC40A1 SLC44A4 SLC46A2 SLC49A3 SLC4A1 SLC4A11 SLC5A1 SLC5A5 SLC5A8 SLC60A1 SLC6A2 SLC6A3 SLC6A4 SLC6A7 SLC75A1 SLC7A10 SLC9A2 SLCO2A1 SLIT1 SLITRK1 SLITRK3 SLITRK4 SMARCD3 SMOC1 SMOC2 SMU1 SMURF2 SNN SNRNP200 SNRPN SNTB1 SNURF SNX11 SNX22 SNX9 SOCS2 SORBS3 SOSTDC1 SOWAHA SOX11 SOX8 SPACA4 SPAG17 SPAG6 SPAG8 SPATS1 SPDYA SPMIP5 SPTSSB SQLE SRMS SRPK3 SRSF7 SSRP1 SSTR1 SSTR2 SSTR4 SSTR5 ST18 ST6GALNAC6 ST8SIA1 ST8SIA2 STAC2 STAT3 STAT5A STBD1 STEAP4 STIM1 STIP1 STK33 STMN1 STOM STUB1 STX10 STX16 STX2 SULT1A1 SULT1A3 SUMO3 SUSD3 SV2A SYDE1 SYN2 SYNGR1 SYNJ2 SYNM SYT12 SYT2 SYT6 SYT7 SYT9 TAB1 TACR3 TAF10 TAF5 TAL2 TAMALIN TAMM41 TBC1D14 TBCD TBX21 TBX6 TCEA2 TCEAL2 TCEANC2 TCF15 TCF19 TCF7 TCF7L1 TCIM TCP11 TCTN2 TDRD5 TEKT2 TEKT3 TENT5B TERT TF TFAP2E TGFB3 TGFBRAP1 TGM3 THBS2 THBS4 THY1 TIAM1 TIGD5 TIGIT TIMM10B TIMM13 TIRAP TLCD3A TLCD3B TLR2 TM6SF1 TMEM11 TMEM121 TMEM121B TMEM126B TMEM130 TMEM132A TMEM164 TMEM171 TMEM176A TMEM183A TMEM207 TMEM255B TMEM259 TMEM268 TMEM38A TMEM39A TMEM40 TMEM42 TMEM45B TMEM47 TMEM59 TMEM59L TMEM61 TMEM80 TMEM9 TMEM98 TMOD4 TMTC4 TNF TNFAIP8 TNFRSF10B TNFRSF10C TNFRSF11A TNFRSF11B TNFRSF13C TNFRSF17 TNFRSF18 TNFRSF1B TNFRSF4 TNFRSF8 TNFSF4 TNIP2 TNNI3 TNNT1 TNS2 TOMM20L TOMM70 TONSL TOP1MT TOR1AIP2 TP53I11 TP53I3 TP73 TPI1 TPPP TPRA1 TPRKB TPRN TPSD1 TRAF3 TRAPPC1 TRIM17 TRIM58 TRIM9 TRIP10 TRMU TRPC1 TRPC4 TRPV4 TSC22D3 TSLIG3B TSPAN32 TSPAN5 TSSK6 TTC16 TTC22 TTF2 TTLL11 TTYH1 TTYH2 TUBA8 TUBB2B TUT7 TWF1 TXNDC9 TXNL4A TYK2 TYROBP UAP1L1 UBE2B UBE2D4 UBE3A UBE3B UBE4A UBTD1 UBXN10 UBXN2A UCHL1 UCK1 UCP1 ULBP2 UPF3A UQCC1 UQCC2 USH1C USP2 USP20 USP5 UTF1 UTP25 VAMP5 VASH1 VAT1 VAV1 VAX1 VAX2 VCY VDAC1 VENTX VILL VIPR1 VPREB3 VPS18 VPS28 VSX1 VSX2 VWA5A VWC2 WAS WBP1 WDR24 WDR41 WFIKKN1 WFS1 WIF1 WIPF1 WNK1 WNK2 WNK4 WNT11 WNT2 WNT3 WRAP73 WRN WT1 XBP1 XKR6 XPNPEP2 XYLT2 YBX2 YIF1B YPEL1 YTHDF1 ZBTB16 ZBTB22 ZBTB3 ZBTB48 ZDHHC1 ZDHHC15 ZDHHC24 ZDHHC3 ZER1 ZFP82 ZFYVE9 ZMYND10 ZMYND12 ZMYND15 ZNF212 ZNF215 ZNF224 ZNF236 ZNF248 ZNF264 ZNF3 ZNF318 ZNF32 ZNF415 ZNF442 ZNF471 ZNF480 ZNF491 ZNF511 ZNF541 ZNF574 ZNF575 ZNF580 ZNF593 ZNF652 ZNF667 ZNF688 ZNF71 ZNF710 ZNF85 ZNF875 ZP3 ZPBP2 ZSCAN12 ZSCAN18

Column: pone.0020584.s005.xls-Primary_HNSCC_vs_Normal_Mucosa-Unnamed_1
Caption: tumors and primary tumor xenografts. (Table 2 and Tables S1, S2, S3, S4, and **S5**)  Primary Tumors vs Normal Mucosa. Illumina probe ID and Gene name are listed.(XLS)  Click here for additional data file
Genes (81): ADCY8 ADCYAP1 ADGRG3 ALX4 ANLN ATP5IF1 B3GALT5 BARHL2 BCAP31 BHMT BOLL BRCA1 CADPS CASP8 CFAP44 CLDN18 COQ3 CPNE6 CRH CST7 CYP21A2 DCC DEFA1 DEFB119 ELANE EOMES GATA4 GLIS1 GNG7 GREM1 HOXA9 HOXD12 HOXD9 HSPB3 HYAL1 IRF8 KCNA1 KHDRBS2 LIN7A LY6K MSX1 NLRP11 NNAT NPAS4 NR6A1 PABPC5 PAX3 PCDHGC4 PENK PIWIL2 POU4F2 PRAC1 PTPRA RB1 RYR2 SCNN1D SEC14L3 SERPINA12 SHOC1 SLC10A6 SLC2A14 SLC39A12 SLC3A1 SLC4A1 SLC6A2 SOX17 SST SULT1B1 TBX20 TBXT TCL1A TM4SF19 TRIM58 TSPYL5 TXNL4A VAT1 ZBTB7A ZIM2 ZNF154 ZNF540 ZNF671
